Gene lists read by software from the paper's tables and supplementary files (Rummagene). Names were converted to human gene symbols, whatever the organism studied; row order is not kept.

Genes (178): ABCA12 ACP5 ACTB ADAM11 AFF1 AMER2 AMY2A ANK3 ANKK1 ANKRD36 ARHGAP44 ARHGAP5 ARSJ ATG7 ATP7B BMAL2 BRWD3 C2CD5 CACNA1I CAGE1 CALHM3 CAMSAP1 CASK CASR CCDC158 CCT6B CD101 CDCA7 CEACAM6 CFAP91 CNTRL COL12A1 COL4A3 COL7A1 CPA2 CRIM1 CSMD3 CUBN DBR1 DGKB DGLUCY DOCK3 DSCAML1 DYNC2H1 EEF1AKMT2 ELAPOR1 EN1 FAM107A FAM13C FAM151B FAT3 FKBP15 FLRT2 FNTA FOLR1 FOXB1 FOXJ3 FREM1 GAD2 GHSR GLIS1 GNAS GP5 GPR39 GRHL2 GUCY2C HIF3A HM13 HMGCS1 HTR3C IKZF3 IL7R ILDR2 INPP5A JAK1 KCNA6 KIF13A KIRREL3 KLHL31 KLK5 KMT2B KMT2D KRAS KRT1 LATS2 LTBP1 LTBP2 LTN1 LXN MACF1 MAGEB18 MAPK4 MED15 MGAT4C MICU2 MKRN3 MME MPRIP MSANTD1 MSH6 MSL2 MSR1 MTTP MYCBPAP MYF5 NPAS2 NPHP4 NRAS NRIP1 NSD2 OCSTAMP P2RY2 PAX5 PCDHA11 PCK1 PCLO PDE8B PIK3CA PIKFYVE PKP1 PLXNA1 PRDM5 PRKN PRSS16 PSG6 PTPRD RABGGTA RARB RBMXL1 RELCH RYR3 SCAPER SCPEP1 SEC24D SERPINB3 SETD3 SETDB1 SGIP1 SH3GL1 SKOR2 SLC1A7 SNCAIP SOWAHD SOX18 SPARC SPEG SPEN SPINK5 SPRED1 SPTA1 SS18 STAB2 SULT1A2 TBC1D16 TEAD2 TGM3 TMEM151A TMTC3 TPR TRRAP TTC21B TTN TUBB3 UBE2O UBR3 UCMA UGP2 UNC13A UNC13B UTP14C VEPH1 WDR37 WDR64 ZBTB25 ZFHX3 ZNF503 ZNF773 ZNHIT2
Column: 41416_2020_933_MOESM8_ESM.xlsx-Sheet1-Supplementary_Table_S6B_List_of_variant_allele_frequencies_found_for_each_mutation_site_in_all_samples_assessed_using_AmpliSeq_targeted_sequencing
Caption: Supplementary Table S6B

Genes (455): A2ML1 AASDH ABCA12 ACP5 ACTB ADAM11 ADCY9 ADD1 ADD2 AFF1 AGMAT AK5 AMER2 AMY2A ANK3 ANKK1 ANKRD36 ANKRD53 ANKRD9 APOE ARHGAP35 ARHGAP44 ARHGAP5 ARHGEF15 ARHGEF17 ARHGEF33 ARID4B ARID5B ARIH2 ARMC7 ARSJ ASB1 ASIC1 ATG7 ATP6V1C2 ATP7B ATP8A1 ATXN1L BANF2 BEST2 BIRC3 BLM BMAL2 BNIP2 BRD4 BRMS1 BRWD3 BTRC C10orf62 C2CD5 C5 CACNA1F CACNA1I CAD CAGE1 CALCOCO1 CALHM3 CAMSAP1 CAND2 CASK CASR CCAR1 CCDC157 CCDC158 CCDC9B CCT6B CD101 CDC42BPG CDCA7 CEACAM6 CEP152 CEP290 CEP97 CFAP141 CFAP91 CHD6 CHRNA4 CHST4 CLDN2 CLSTN3 CNNM1 CNTRL COL12A1 COL4A3 COL6A2 COL7A1 COQ9 CPA2 CRIM1 CROCC CSMD3 CSRNP1 CUBN CWH43 CYP26B1 DBR1 DCAF17 DDX59 DGCR2 DGKB DGLUCY DHX37 DIP2B DMWD DNAH14 DNAH6 DNAJB11 DNAJC11 DNMBP DOCK3 DORIP1 DSCAM DSCAML1 DSG4 DUOX2 DYNC2H1 EEF1AKMT2 EHHADH ELAC1 ELAPOR1 ELAPOR2 EMC1 EN1 EPHA10 EPHA6 EPX ERCC1 EWSR1 EXOC6 EXT2 EYA3 FAM107A FAM13C FAM151B FAM20B FAT3 FBXO11 FGG FHIP1B FKBP15 FLG2 FLRT2 FMN1 FNTA FOLR1 FOXB1 FOXG1 FOXJ3 FREM1 FREM2 FYCO1 GAD2 GALNT14 GALNT2 GATA5 GBP3 GCN1 GGA1 GHSR GJA3 GLB1L3 GLIS1 GNAS GNPTAB GP5 GPR39 GRHL2 GSTCD GTPBP1 GUCY2C HECW2 HEXA HEXIM2 HIF3A HM13 HMCN1 HMGCS1 HPS4 HRH1 HTR3C IGF2BP2 IKZF3 IL12A IL16 IL18RAP IL7R ILDR2 INCENP INPP5A INPP5J INTS6 IRS1 ITGA11 ITGAE ITSN2 JAK1 KAT5 KAT7 KBTBD3 KCNA6 KCNG3 KCNH4 KHK KIAA0319L KIAA1671 KIF13A KIRREL3 KLF11 KLHL31 KLHL33 KLK5 KMT2A KMT2B KMT2D KRAS KRT1 KRT14 KRT72 LATS2 LDB3 LIG4 LRFN3 LTBP1 LTBP2 LTN1 LXN MACF1 MAGEB18 MAGI1 MAML3 MANEAL MAP3K11 MAP4K4 MAPK4 MCOLN1 MED15 MEIOSIN MFAP3L MGAT4C MICU2 MKRN3 MKS1 MLH3 MLLT10 MLPH MMADHC MME MPRIP MSANTD1 MSH2 MSH6 MSL1 MSL2 MSR1 MTTP MUC16 MYCBPAP MYF5 MYG1 MYO3B MYO5A MYOF MYOZ1 NALF1 NANOS2 NAXE NEURL1 NIPAL3 NOC2L NOL11 NOP14 NPAS2 NPHP4 NRAS NRIP1 NRXN1 NSD2 NTPCR NUAK2 NUMA1 NUP98 NWD2 OCSTAMP OGFOD1 OR10H3 OR5K3 P2RY2 PABPC1L PAFAH2 PALLD PAPPA2 PAX5 PCDHA11 PCDHAC2 PCDHGA5 PCK1 PCLO PCNX3 PDCD6IP PDE5A PDE8B PDS5B PDZRN4 PEX26 PFAS PIK3CA PIK3CB PIKFYVE PKP1 PLEKHG5 PLXNA1 PLXNA4 POLD1 POLR2D PPEF2 PPIG PPP1R12C PRDM5 PRICKLE1 PRKCH PRKN PRODH2 PRRC2C PRSS16 PSAPL1 PSEN2 PSG6 PSTPIP1 PTPRD PWWP2B RABGGTA RARB RASSF8 RBMS2 RBMXL1 REEP1 RELCH RET RFWD3 RPLP2 RPUSD1 RUBCN RYR3 SAMD8 SCAF1 SCAPER SCFD2 SCPEP1 SEC22C SEC24D SENP2 SERBP1 SERPINB3 SETD1B SETD3 SETDB1 SF3A1 SF3B1 SGIP1 SH3BP4 SH3GL1 SIN3B SKOR2 SLC1A7 SLC2A2 SLC6A11 SLIT2 SMCHD1 SMG9 SMNDC1 SNCAIP SNRPA1 SORCS1 SOWAHD SOX18 SOX21 SPAG17 SPARC SPEG SPEN SPINK5 SPRED1 SPTA1 SPTBN4 SRRM5 SS18 SSC5D SSH2 STAB2 STARD3 STRADA SULT1A2 SVIL SZT2 TAF1 TBC1D16 TBC1D8 TCF25 TCTN1 TDRD10 TEAD2 TEAD4 TEKT5 TGM3 TLE6 TMED1 TMEM131 TMEM151A TMEM229B TMIE TMTC3 TMTC4 TNS1 TPR TRAF6 TRANK1 TROAP TRRAP TSHZ1 TTC21B TTN TUBB3 TUBB6 UBAP1L UBE2O UBE4B UBIAD1 UBR3 UBR4 UCMA UCP1 UGP2 UHMK1 UNC13A UNC13B USP32 UTP14C VEPH1 VPS25 WDR37 WDR64 WIPF2 YLPM1 ZBTB25 ZFHX2 ZFHX3 ZNF358 ZNF428 ZNF445 ZNF503 ZNF549 ZNF559 ZNF701 ZNF773 ZNHIT2
Column: 41416_2020_933_MOESM7_ESM.xlsx-Sheet1-Supplementary_Table_S6A_Mutations_identified_using_WGS_on_diagnostic_and_relapse_patient_samples
Caption: patient samples together with their corresponding in vivo control and VXL-treated PDXs (Supplementary Table **S6**)  Supplementary Table S6A

Paper: PMC7462974
